Paper: PMC4489717
Gene lists read by software from the paper's tables and supplementary files (Rummagene). Names were converted to human gene symbols, whatever the organism studied; row order is not kept.

Column: ppat.1005007.s012.xlsx-Sheet1-Table_S1_Primers_used_for_real-time_RT-PCR
Caption: SuperScript VILO cDNA synthesis kit (Life Technologies) and real-time RT-PCR was performed using primers (**S1 Table**)  Primers used for real-time RT-PCR.(XLSX)  Click here for additional data file
Genes (5): CYP24A1, CAMP, PRTN3, CYP27B1, RACK1
